Paper: PMC4011855
Gene lists read by software from the paper's tables and supplementary files (Rummagene). Names were converted to human gene symbols, whatever the organism studied; row order is not kept.

Column: pone.0096775.pdf-3-Primers
Genes (6): ENDOG, AIFM1, PCNA, TP53, CDK2, IFI27
